Gene lists read by software from the paper's tables and supplementary files (Rummagene). Names were converted to human gene symbols, whatever the organism studied; row order is not kept.

Genes (81): C3 CD160 CD1A CD1D CD200 CD22 CD226 CD247 CD300A CD300C CD300LG CD33 CD34 CD3E CD3G CD40LG CD81 CDH1 CLEC2B CLEC2D CLEC4G COL2A1 COLEC12 CRTAM CXADR FCGR1A FCGR2B HLA-C HLA-E HLA-G ICAM1 ICAM2 ICAM3 ICAM4 ICAM5 ITGB1 ITGB2 ITGB7 JAML KIR2DL1 KIR2DL3 KIR2DL4 KIR2DS2 KLRB1 KLRC1 LAIR1 LILRA1 LILRA2 LILRA4 LILRA5 LILRA6 LILRB1 LILRB2 LILRB4 LILRB5 MADCAM1 MICA NCR1 NCR2 NCR3LG1 NECTIN2 NPDC1 OSCAR PIANP PVR SELL SFTPD SH2D1A SIGLEC11 SIGLEC12 SIGLEC5 SIGLEC6 SIGLEC7 SIGLEC9 SLAMF6 SLAMF7 TREM1 TREM2 TREML1 ULBP1 ULBP3
Column: media-1.docx-6-Protein
Caption: peptides from the Spike (S), Nucleocapsid (N), or Membrane (M) structural proteins of SARS-CoV-2 (**Fig. S1**)

Genes (78): AHCY ANKRA2 ANTKMT ASNS AXIN2 BAG5 BET1L BIRC2 BOLA1 C4orf36 CDK2AP2 CDKN2C CHAC1 CHEK1 CNPY4 CSNK1G2 CYB5D2 CYCS DDI2 DDIT4 DLAT DLD DNAJC19 DPH5 DPY30 EED EEF1G EIF4B EMC8 GCLM GOLGA7 GUSB H1-10 H1-2 H2AC11 H2BC12 H2BC21 HAT1 HAX1 HS2ST1 IARS1 KIAA2013 KIFBP LSM4 MAP4K1 MBD4 MCTS1 METTL3 MPC1 MPG MRFAP1L1 MZF1 NDE1 NEURL4 NFKBIA NUDT9 P2RX6 PBRM1 PCK2 PKN2 PRKAR1B PSMB6 PYCR1 PZP REXO2 RIC8A SELENOF SENP8 SLC3A2 TCEA1 TIMM23 TPD52L1 TPT1 TRAPPC5 TXNL1 VAMP8 WFDC3 YARS1
Column: media-1.docx-7-Protein
Caption: peptides from the Spike (S), Nucleocapsid (N), or Membrane (M) structural proteins of SARS-CoV-2 (**Fig. S1**)

Genes (48): AIP ANXA2 ARF1 BOLA2 CA1 CANX CAPZA1 CDC42 CFL1 CNN2 CRLF1 EBI3 GSTA2 GSTO1 HNRNPA2B1 HNRNPDL HNRNPF HSPA9 IFNG IL10 IL12B IL12RB1 IL12RB2 IL23R IL27RA IL6ST JAK2 LCP1 LMNB1 MIF MSN MTAP P4HB PDCD4 PITPNA PPIA PSME2 RALA SERPINB2 SNRPA1 SOD1 SOD2 STAT1 STAT3 TALDO1 TCP1 TYK2 VAMP7
Column: media-1.docx-8-Protein
Caption: peptides from the Spike (S), Nucleocapsid (N), or Membrane (M) structural proteins of SARS-CoV-2 (**Fig. S1**)

Genes (43): AKT1 BAD BCL2 BCL2L1 CBL CD69 CD86 CRKL CSF2RB CXCL8 ENPP3 FYN GRB2 HCK HRAS IL3 IL3RA IL5RA INPP5D JAK2 JUN LYN MAP2K1 MAPK1 MAPK3 MAPK8 PIK3R1 PRKACA PTPN11 PTPN6 RAF1 RAPGEF1 SHC1 SOS1 SRC STAT3 STAT5A STAT5B SYK TGFB1 VAV1 YWHAB YWHAQ
Column: media-1.docx-9-Protein
Caption: peptides from the Spike (S), Nucleocapsid (N), or Membrane (M) structural proteins of SARS-CoV-2 (**Fig. S1**)

Paper: PMC8366804
